Gene lists read by software from the paper's tables and supplementary files (Rummagene). Names were converted to human gene symbols, whatever the organism studied; row order is not kept.

Genes (9): CCL2, CXCL10, IL10, IL13, IL17A, IL2, IL4, IL6, VEGFA
Column: mmc3.docx-0-Chemokines_Cytokines; mmc2.docx-0-Cytokine_Chemokine
Caption: Supplementary Table 3The association between maternal BCG scar and infant innate responses. The values are shown as crude and adjusted geometric means ratios (GMR) with 95% confidence interval (CI)

Genes (10): CCL2, CCL5, CXCL10, IL10, IL13, IL17A, IL2, IL4, IL6, VEGFA
Column: mmc4.docx-0-Unnamed_0
Caption: Supplementary Table 4Pairwise spearman rank correlation coefficients for cytokines and chemokines. Correlation between the cytokines and chemokines was assessed using the spearman rho test. P values less than 0.05 are shown in bold with † sign

Genes (10): CCL5, CXCL10, IL10, IL13, IL17A, IL2, IL4, IL5, IL6, VEGFA
Column: mmc1.docx-0-Cytokine_chemokine; mmc1.docx-1-Cytokine_chemokine
Caption: Supplementary Table 1Cytokine and chemokine responses to individual innate stimuli, showing responses for the mothers (A) and the infants (B). The values are median responses in pg/ml

Paper: PMC5357573
